Gene lists read by software from the paper's tables and supplementary files (Rummagene). Names were converted to human gene symbols, whatever the organism studied; row order is not kept.

Genes (1672): MAP3K9, MISFA, ELP1, ZNF175, LRIG2, KLHL11, AP4B1, ZNF738, LIG1, INTS7, TUBD1, LRSAM1, FBXL8, DGKH, SLC35D4, ATF7IP2, NFKB1, TSHZ1, NR4A2, CD109, XKR6, NGRN, APOBEC3F, DSCC1, FITM2, LRATD2, PSMB9, GADD45B, SV2A, YTHDC2, CCDC82, TRAK2, BMERB1, CASS4, ACAD8, CPNE7, SP4, OAZ3, SH3PXD2A, AMMECR1, AGFG2, DGCR2, TUBE1, GCN1, FBXO22, ZBTB49, USP6, ARFGEF1, YES1, CELA1, ANK3, SLAMF6, MCAM, ZNF800, ERN1, CKAP2, ZNF225, RXRB, ACVR2B, PPM1K, ZNF490, ADTRP, PIK3C3, NIPA1, MFAP3, PCNT, INPP4B, CASD1, ALKBH6, ITGA3, WEE1, CARF, DNAJA4, ITM2C, RASA2, GSPT1, SLC25A30, LRCH1, NUDT4, PRKCZ, TSHZ2, PRDX1, SLA, ORMDL3, MDM2, P2RY10, ARHGAP35, ZNF816, GIMAP6, SHISAL2A, HSPD1, SIDT1, AGAP9, IL2RA, TARS2, CHIC1, PLK2, NUSAP1, KCTD13, ERP27, C10orf88, ICOS, CASP8AP2, ZNF451, ACVR2A, DGKA, ZBTB11, TUFT1, CYB5D2, DCAF4L1, CYP2R1, FHL2, HAGH, CCL5, GDPD1, NR4A3, PCYOX1L, SLC67A2, ZNF517, ANKIB1, IL11RA, RIC3, SLC4A8, OR11G2, USP1, ZNF324B, DENND4C, MAP3K5, PLCL2, PRKCQ, BCL2L14, SYT11, DOP1A, PRXL2B, PAQR6, DDX51, BICDL1, SPIN3, MON2, TOPORS, FRMD4B, ITK, CDK6, FOXP3, NEK2, MPHOSPH9, TTN, AXIN1, RPP21, DGKQ, ADM5, RHEBL1, LITAF, HAPLN3, LYPLAL1, ZNF260, F2R, RADX, TBC1D10A, LBR, SGSM1, MCF2L2, SGCB, SMC6, FLYWCH1, THNSL1, ITPR3, SLC2A1, TRMT13, LXN, ABCG1, POLR3A, ABCC10, ABCB10, ZBTB32, WRN, CMC4, FBXL16, ZCCHC8, ABTB3, ZNF875, DHX33, L3MBTL1, JPT1, PRIMPOL, ZBTB38, RAPGEF6, GPHRA, DLG3, SLC16A6, SH2D3A, BORA, USP42, TNFRSF4, USP37, NKG7, TRMT44, ZNF507, TTPAL, TRAPPC2, SOCS3, GINS2, MFSD8, C1orf56, CEP164, NCAPG2, SBF1, KYAT1, LEO1, RTTN, GINS4, PNMA3, ALS2CL, TOGARAM1, ZNF407, KLHL27, FBXO7, VPS13A, SDCBP2, MFGE8, KLHL17, GLRX5, BHLHE40, ZNF10, ZNF718, CXCR6, RCCD1, TLE2, ZNF543, BCLAF3, TUBG2, FBXO21, TBCCD1, P2RX5, LEMD3, CD274, PPP2R2B, H2BC18, MCM4, CCDC85C, TOP2A, RUNX1, NPIPB4, LSS, MEX3C, DRC9, CD27, SLC39A8, IGFBP4, LZTS1, ZNF525, BTBD9, TGDS, VWDE, TMEM143, LZTS3, KRABD5, AKTIP, PLEKHF1, LMOD3, CYP3A5, IRAG2, CRYGS, TRPS1, GOT1, TMSB15B, ZC3H12D, CNPY4, HABP4, ENO3, KAT6B, SREBF1, ESR1, RAD51AP1, MRPL38, CENPW, SNURF, UBALD1, MCM3, MFSD6, ZBTB41, SUN2, ZNF778, PHLDB3, CCR6, H4C3, PILRB, UPB1, NUP133, CHTF18, PGM2L1, ANXA1, NCAPH, INTS2, ZNF483, SYTL3, EXO5, LIN52, GRK5, ZNF468, CRTAM, LYAR, ZNF649, SYCE1L, FAM177A1, DUSP2, SENP2, AGPAT4, GOLGA8B, ZNF493, NPAT, ZNF790, RFX3, SLC41A1, WHRN, THEMIS, PLTP, ARSK, CHD4, TRAF5, KIF16B, SESN3, HEATR9, PIM1, HSPA1A, TCHP, HERC5, ITGB7, PARD6G, RBM12B, ETAA1, ANKHD1-EIF4EBP3, ATP7A, ANO9, CTC1, KLHDC4, DNAH1, ZNF619, FXR2, CHCHD10, POU6F1, HSPE1, OXSM, SHCBP1, MED17, ZNF527, RANBP10, PTPN22, CSRNP2, NDUFAF5, SLC24A1, TENT5C, HSD17B1, ZNF724, RGS9, MORN3, MTMR9, NUP153, BCAS3, WNK1, CHEK1, H2BC11, IRF2BP2, ABCD2, ZNF550, ATF3, IFNG, HIVEP2, TUBGCP4, PCNX2, ZNF16, FAM169A, ZNF182, PACRGL, YAE1, TLE4, CLDN15, GOLGA7B, PRORP, BBS5, TRIM35, LPIN2, FCMR, TEX12, APBB1, CCT6A, BTN3A1, H2AC20, PER3, TMEM86B, ZNF519, H2BC5, DSTN, TMEM156, TPM4, UBE2T, PHLDB1, FBXW4, PARD6B, NMT2, TRIB2, CHI3L2, TRIM73, GCNT4, PIGL, PPP2R1B, LTBP3, ZC2HC1A, ZNF544, IRS2, H2BC8, ZBED4, ZNF80, PDE4D, WBP2NL, GIMAP7, LMBRD2, PTPN13, MEN1, NELL2, INPP5A, PKD1, GORAB, DNAJC27, PTGDS, KPNA2, NOL9, SNX25, SSR3, ZNF597, L1TD1, SPATA13, PMM2, NXPE3, ZNF682, NCDN, ZNF37A, CEP126, POLH, HMG20A, CEP152, NCALD, EPHB6, MCC, MADD, RBM14-RBM4, CTH, LANCL1, POT1, SEC14L2, FYCO1, BNIP3, C11orf71, CENPL, PCNA, DYRK2, NT5C3A, HAUS5, DDX20, ABLIM1, FOCAD, PIK3C2B, POU2AF1, NCBP1, CWF19L2, FOXO1, RYR1, GOLGA6L4, PPP2R5D, MEGF6, GPC2, CEP135, OXNAD1, FANCI, PEX6, CFAP20, CCDC7, ARHGAP10, THOC1, MCM2, PLEKHA8, UPP1, BATF, BOD1L1, TSPOAP1, SUSD4, MPV17L, ANKMY2, WDR27, INTS6L, TVP23C, ZNF500, ARHGAP11A, RANBP2, GLCCI1, GOLGA2, ZNF236, MTNAP1, CEP44, ASPM, STK39, SERAC1, ZNF276, TBKBP1, SERPINB9, PPP1R21, NOD1, VPS13B, AMMECR1L, GNB5, NEMP2, USP53, SAXO4, NLRC3, OPA3, GPR180, TUBGCP5, UGCG, CHMP1B, CEP290, SLC2A3, PRPF39, TBC1D4, MVK, BUB1, TCAF2, ARPC1B, DTHD1, SLIRP, HELZ2, SRSF8, TKTL1, RGL4, SMG6, DUSP4, TCTN3, SP140L, PLIN2, NOL8, TECPR2, AHCTF1, ZNF624, NPIPA1, PIK3CA, UBR5, HNRNPA1L2, SLC40A1, PLAAT4, NUCLEOLIN, SLFN12L, EXOG, OMG, MSI2, KNL1, CHN1, ATAD2, H2AC21, RABEP1, HPGD, HSPB1, RNASEL, DHFR2, CEP295, ZNF14, FADS3, IFITM1, LAG3, PRPF38B, TMEM14B, FXYD1, MT-ND6, EIF3C, SATB1, ZNF567, ELAPOR1, ZNF254, BARD1, NBPF15, ESR2, STIM2, SIK1, S100PBP, MED14, ZNF513, TRAF1, CDK17, MLF1, TTC33, ZFPM1, DUSP5, GPN2, ZBTB10, GVQW3, RHCE, SPG7, ZNF266, PRDM1, PIBF1, OR2A25, NUF2, EDRF1, ARL15, FAM120B, SPDL1, IL4R, UBR2, STXBP5, ECHDC2, H2AC11, FAM120C, AP1G1, RASGEF1A, PAN2, GRAMD2B, CLCN3, TSLIG3B, GOLGA8A, TCEANC, JADE2, TNFAIP1, BLTP1, ELL2, PLCL1, ZMYM1, CSNK1G3, ITGA6, AHI1, TRMO, PDP2, HAUS3, SELENOM, PDCD1, ATP2B4, UGDH, STMN3, ANKRD28, TMEM161B, TGFBR3, MDK, ZNF484, CRIP2, CD79A, ADAT2, KCNN4, SAMD12, SPNS3, RTKN2, CHD8, SLC5A6, PPIL2, TMEM263, ZNF576, IPO13, RAN, MRC2, ATP8B2, LMAN1, ADAMTS6, BTG2, GABARAPL2, ZNF446, OR4D9, ANKAR, TRDMT1, BLK, TSPAN5, SLF1, MAP3K4, LDOC1, LPAR5, TRIM52, FANCD2, SLC7A5, TBCK, SENP3, TAF5L, ZNF571, LRP2BP, TOM1L2, ME3, FANCA, C21orf91, IL21R, PMS1, BDP1, PLEKHA1, PAM, GADD45G, GDPD5, STARD4, ZCCHC18, RALGAPB, AQP3, HMBS, MTRR, EXD2, STON1, CBR3, METTL8, MYBL1, MCOLN2, SLC14A1, RABEP2, ESS2, TUT1, NADK2, UCN, DDX59, PAQR3, CROCC, TRIM46, SACS, CD8A, CDYL2, ID3, SKAP1, ZNF486, GPR183, HOXB2, ZNF107, SRRT, SMARCAL1, FBXO31, USP45, NOC3L, GATC, ZNF587B, RRAS2, EPS8L2, SLC25A44, MAP9, CBX4, CEP70, CD80, SGSM3, ZNF793, DFFB, NDUFAF7, STAG3, EFR3A, SLC35A2, CENPF, ASB3, OTUD6B, H2BC9, CERS4, GPR82, WDR89, KCNK12, FXYD7, CNNM4, SLC25A4, ACE, STAMBPL1, CCR7, USP34, MAF, RAC3, ZNF880, GPAM, BPGM, CBFA2T2, KIAA0319L, LAYN, ZNF133, CXCR5, FLCN, CRYZ, AGGF1, FUT8, SEMA4F, TAMALIN, DPY19L4, PCNX3, KNOP1, SYTL2, APOBEC3D, ANKRD36, DROSHA, ZNF165, ZRANB3, RAD9A, ARL6IP1, ITPKB, GALK2, GCLM, WDR5B, HSPH1, MICAL3, OCLN, SIT1, CCDC14, ALMS1, ANKRD6, CROT, ALG14, SMIM8, ZNF429, KLF12, C11orf96, RBX1, NUP188, ZNF83, IRAK2, NIPBL, AGL, RAB5IF, FKBP11, DOCK10, NSUN4, ADD3, ARHGAP11B, DUSP16, CUL9, LINS1, ERCC5, ANO8, CACNB3, LRBA, GIN1, DRC2, MDC1, VARS2, PCNX4, GNA15, TNNC2, MMUT, NUDT6, PNMA5, COG1, MTX3, CENPM, TMEM273, CCDC120, LMTK2, PLA2G2C, MANEA, ZNF675, INSL3, PPP2R3B, RAB8B, MTERF1, EFCAB7, FAN1, ZBTB25, UBE2H, KDM6A, H1-1, HEMK1, MCM7, SLFN5, NOP9, VAMP1, REV3L, BRCA2, ZNF343, TAS2R14, HIVEP1, FGFR1, UBASH3A, SAMSN1, DUSP8, ZNF506, SSX2IP, TIPARP, SAMD10, TPRG1, KRTCAP3, GPATCH1, FAAP24, RIPK1, ATF7IP, LRRC32, ZNF699, ZNF331, MIGA1, PUS7L, MDN1, TP53I13, FAM222B, FLNB, ANKRD36B, CKS2, ZNF680, APOBEC3H, SHPRH, ZNF432, PATJ, TMPRSS13, RPAP2, PCM1, HELB, PCNX1, ZNF91, CPOX, MAP2K6, AP3M2, H1-4, QTMAN, TRIM16, WDCP, TBCEL, ATAD3B, ACY3, ASIC3, SPSB1, GZMM, LAPTM4B, TMEM67, TCAF1, ISG15, TTC9C, DMPK, KDM4A, PBX4, ZC3H12A, SKIC2, ZNF410, APBB3, AMIGO2, CORO6, TOX, ADGRL1, CSKMT, TP53BP1, GIMAP4, TFRC, RNF115, ST6GAL1, CD82, TNFRSF9, TCP11L2, DNMT3A, QSOX2, NDC80, NCAPH2, KLRG1, MIB1, HEXIM1, NDFIP2, KCNA3, CHORDC1, ZNF286A, RAB11FIP3, CSPP1, PPP1R13B, ZNF184, BBS9, CBX8, ZNF765, ERCC6, TYW1B, ZFYVE28, ZFP90, CPAP, RNF157, MYC, CENPK, SLC45A4, WWP1, CUBN, H2BC15, DOCK9, GPHRB, TMIGD2, DNAJC9, KCTD11, FAM217B, CEP43, MTERF2, SKI, BICD1, SLAMF1, PRKCA, MAL, ITGAV, FZD3, ZDBF2, CFAP70, DCLRE1A, HEATR1, FAM13A, ZNF683, ZNF180, IFT38, PPP1R12A, PRDM8, BRIP1, SIRPG, COG6, KAT2B, GZMA, ATAT1, ZCWPW1, UTP25, MGAT5, FCRL3, H2AX, NLRC5, RGCC, LMO7, VPS33B, MMS22L, UBE2O, CCR4, PPP1R16B, GRAP, PIAS3, TAF4B, ZBTB20, MPC2, GPSM1, ZNF839, WDHD1, IFT80, DUT, GPM6B, KIF18A, ACADSB, INTS6, CHMP7, HDGFL3, TPX2, IKZF2, ORC2, ABCC4, LRRC37A3, F5, LTK, H2AC25, AK1, DDX11, ZNF791, WBP1, CMTR2, LRIG1, KANSL3, CTLA4, DZIP3, IL4I1, LEF1, TFDP2, TAF5, UBXN8, MGST3, KLHL9, CENPE, CIDEB, SWT1, SLC4A7, C2CD2L, SLC16A10, PLCG1, GOPC, LTA, PRMT7, CHD7, UNKL, DDIT3, KDM5A, PDE6A, ZDHHC17, SOX13, ATG4D, PRC1, GADD45A, TMEM62, APBA3, NR1D1, PLK4, ELMO3, NSD2, LY9, RBAK, PLXNA3, CSGALNACT1, CRTC2, PPP1R3D, ATP5MGL, MLH3, C1QTNF3, P2RY8, SARM1, AGBL3, ZNF419, KIF21B, ATAD5, TMEM204, ESCO2, LIMA1, SMYD4, TBC1D25, OTUD7A, TBC1D32, PXMP4, SNX13, RESF1, NBPF20, SRPK1, PTTG1, ZNF268, GPR171, ST6GALNAC6, MTR, H2BC21, ZNF264, SLC35A3, ACTA2, EEF2K, GABARAPL1, ACP6, AGAP4, SLC35D1, CCDC78, RAB15, KPNA5, RNF43, KRCC1, LETM2, EOMES, TMC8, AGAP2, RPS6KB1, E4F1, FLT3LG, CLU, NASP, CD200, ZNF148, ST3GAL3, FABP5, PLCXD2, HES6, RNF227, PLPP6, TC2N, SLC7A6, TNRC6A, MAGEH1, MAST4, ARHGAP25, MINDY2, PGBD4, ARHGAP33, CAPS, NUP160, DMTN, ERCC6L2, TYW2, AKAP5, FGD3, SIPA1, EIF2AK3, CCBE1, NPIPB15, PDZD4, CD226, TSPAN2, MAP1LC3A, COQ10A, PTMS, CBX7, IL18R1, AMN1, PTPRM, PITPNM2, KIF21A, BCL2, XBP1, PER1, GPHN, L2HGDH, TRABD2A, PPP3CC, SETD2, NUCB2, ZNF792, BACH2, ARRDC3, GSTM2, AKT3, CCDC141, POMT1, ANKS3, HDAC4, NRG4, CCNF, NOSIP, KHDC1, ZNF222, ORC5, CDKN3, GTF3C1, STAM, TUBB4B, SKIC3, COL18A1, JADE1, USP20, DCAF4, RBM26, EGLN3, GPR174, RASA3, ZNF514, LRRC37A, SLC16A4, GRAP2, PGAP1, CDKN2A, TRIM60, ISYNA1, ANKMY1, NTNG2, GGACT, HPS4, SLC71A1, KNTC1, CES1, PCOLCE, CARNS1, MX2, ZNF441, SOCS2, IFI6, STOM, VPS11, SPTBN1, H2AC15, RALGPS1, DYNLL1, WDR7, EDA, ZNF75A, HES4, C1QTNF6, SLAIN1, ERMARD, H3C10, TRIM66, TUBA4A, CD8B, MDGA1, LSM14B, RBBP9, FIGNL1, SPCS2, PLCD1, IL23A, MMD, CAPN12, PLEKHG1, SLC6A16, DMTF1, CLSPN, GPR18, RAB30, DYNLT2, TP53INP1, ZNF41, NME6, SERPINE2, TFDP1, ZNF181, ACTR5, ZDHHC13, SUCO, PRDM15, ZHX2, HERC1, ZUP1, LMBR1L, BCL2L15, PASK, KLHL6, PEX12, NUP35, PAAF1, ZNF831, H1-3, VPS54, BEX3, ZNF573, MORC4, TNFSF8, CHPF, FBF1, FAM111B, FAM184B, H1-2, THAP6, DHX36, PLEKHN1, GIMAP5, FHL1, ERMN, ARHGEF5, PHLDA1, TRMT11, TRIP11, ADAT1, SNX9, AFDN, ZNF354B, ZNF891, MLLT11, PDE1B, LBH, MT1F, CENPU, HSPA5, NFS1, TRIM23, ZEB1, HNRNPAB, ESF1, CREM, UTP20, SMC4, KLHL20, PRDX2, SGTB, SMAD4, KLC4, HACE1, GALM, APOLD1, USP19, SLC16A1, EFL1, GXYLT1, PKM, MITD1, CEP95, MYO1C, COCH, BCAS4, INTS9, DIP2A, ABCA5, FBXO38, CCNB2, TTC22, CEP250, KCNRG, FHIP2B, H2AC8, TIGIT, FBLIM1, VPS53, TP53INP2, CEACAM1, ITGB1, C17orf67, ANKRD36C, CNOT4, SFI1, FBXL18, MPZ, TMEM181, PCBP4, BRWD1, OSGEPL1, PPP2R5B, HLA-G, PHLPP2, MYDGF, ITPRIPL1, HSF4, ZNF821, CD40LG, ZFAT, NUP205, ENO2, PLAG1, PDE3B, ZNF549, SLC37A1, RHBDL1, USP11, PIGQ, MTRF1, D2HGDH, B3GAT2, RTL10, FBXO32, CEP131, CIT, DCP1B, ZFP64, ZNF568, ATXN7L2, KRIT1, GZMK, MSMO1, ATP10A, DNAJC16, CENATAC, SUPT20H, TMEM131L, MYEF2, NEMP1, SYCP2, TAF1A, ZFC3H1, CPNE2, SNTA1, REXO2, ZC3H8, GPD1L, USP46, SCAI, OFD1, KCTD9, KIAA0586, TTC12, SAMD9, USP40, GFI1, SERTAD1, DUSP10, CEP120, TBCE, CCT6B, TBC1D31, ZNF786, PPME1, ZCCHC4, SLC39A10, APPBP2, UBXN2B, G2E3, GET4, ST8SIA1, WDR47, ZNF582, FCSK, ELAPOR2, ZSCAN30, NRDE2, PPP1R15A, TMEM245, SLC30A6, MXD3, UBE3D, PPT2, LNX2, NRIP3, KIF3A, MT1G, TUBB2A, BPTF, FBXW9, C1QTNF12, CHAF1B, CIAO3, UROD, FAM229A, DAPP1, ACTR3B, CFAP184, MT1X, ADHFE1, GPR68, FAM234B, SEL1L, CD81, ZNF250, ANKRD37, BBS2, ZNF606, COL6A2, TRIM32, SRCAP, NSUN6, TSPAN18, FCHSD1, SEC11C, TAF1C, ZNF43, CYB561, TNFRSF18, ADAM19, SUPV3L1, HHAT, SMC2, MMAA, HIP1R, DENND4A, SLC35G1, PSME4, IPPK, SERINC5, CD7, PI16, TENM1, ETV7, RBM5, TOP1, GDAP1, GRAMD1B, OTUD7B, NPC1, HCRT, IDUA, DPP4, SEC61A2, ZNF337, SLC33A1, SFMBT1, HARS2, FBXO44, ZNF85, KLRC4, PYGM, MYO19, RNF207, DGKE, MAP3K10, CD84, VILL, ZFAND4, TMEM184C, UQCC1, SAXO6, PRR5, CMAS, ACAD11, TMEM191C, MVD, SCML4, RAPGEFL1, CCDC61, ACTR3C, DTX2, LRCH3, ZNF654, USP13, NFKBIB, ZNF383, HELLS, PEX1, SZT2, CADM1, CASZ1, CCDC102B, GSDMB, ZSCAN25, CD70, REM2, CRY1, TNRC6C, ZNF280C, FBXL17, PDK1, ZNF274, AGER, TAF4, ABHD17B, MLLT3, CEP97, ZNF449, ZNF862, IKBKB, WDR36, FASTKD1, PPM1N, COLEC12, SERF1A, GPR155, VPS9D1, RNF215, ZNF345, CCL28, IFFO1, KDM8, EZH2, C2orf42, NRBP2, GFPT1, ATP13A3, SH2D1A, TNFRSF13C, SIMC1, AMY2B, USP18, CEP89, HEATR5A, SLC12A2, IL6ST, PITPNC1, BYSL, DBF4, OBI1, MT1E, CDC25B, UBOX5, TRIM39, CA5B, GPLD1, SLC35F2, B3GALNT2, TRAT1, CD2AP, NT5M, CYP27B1, WDR62, SBK1, INTS4, FBLN7, CFAP44, G3BP1, CITED2, CEP128, ZNF71, INPP5E, SDR42E2, ZNF101, ATRX, TTC39B, CLHC1, KLC2, YY2, GMNN, XPC, RINT1, TCEANC2, EVA1C, CDCA7, TESPA1, UBE2S, MAN2A1, EXOC6B, ZNF841, SP140, ZNF528, TMEM135, ZNF540, PLXNA4, TAGAP, RANBP1, HCN2, RAB3IP, ZNF783, BBS10, FASN, MTBP, OBSCN, PHTF2, KCNJ14, CCDC102A, ZXDA, DND1, TMPO, ATP8B3, RETSAT, CALCOCO1, PDE7A, PIM2, KLHL3, NAALADL1, N4BP2, IVNS1ABP, TRIM14, ACSL6, DNAJB2, ZNF335, OSBPL3, EIF2AK1, MED31, PKNOX1, ALOX5AP
Column: 41467_2021_21177_MOESM4_ESM.xlsx-2_w_After_1st_Inf_vs_Baseline-Unnamed_1
Caption: the T-cell cluster showed an increased proportion of CD4+ helper and T-regulatory cells (Treg) **2**  Supplementary Data 2

Genes (1639): P2RY11, GPR82, PTPRM, YTHDC2, CEP120, TMEM245, DUSP8, SGSM3, DRC2, FKRP, ZXDA, HEMK1, ARL6IP1, YY2, SPCS2, INPP5A, BTN2A2, APBA3, ME3, FXYD1, COL18A1, LEF1, NR4A3, CFAP70, KLHL9, BTG2, TKTL1, PRXL2B, ARHGAP10, GPC2, RAD51AP1, VPS53, GXYLT1, GVQW3, CD79A, DOP1A, PLCL1, FAM120C, GPR137B, SERF1A, CCDC120, TCEANC2, PAQR6, ZNF432, H2AC8, SMC6, GPD1L, ARRDC3, PRDX2, SYCP2, OAZ3, IL4I1, LEO1, CCDC85C, RAB11FIP3, NUP35, CSNK1G3, RAD51B, RXRB, FASN, SUSD4, SUPT20H, ZNF493, SLC16A4, SP4, TAF4B, MINDY2, PTPN14, CBX7, VARS2, MOCS3, TBC1D31, SPSB1, SARM1, FBXW9, LAYN, CLU, MED14, GPHRB, VWDE, BCDIN3D, ZNF486, PLAAT4, PLXNA4, TOGARAM1, FBXO22, MON1A, TECPR2, PPP1R12A, AGAP2, CXCR5, ZFPM1, ZNF597, CTDP1, BEND3, ZNF16, CEP162, KLRG1, SGCB, TUBG2, NFKBIB, ATM, AGFG2, MBLAC2, KIF20B, DYNLL1, TMEM135, NTNG2, TYW1B, PRMT6, GABARAPL1, HNRNPA1L2, CD80, DFFB, NIPBL, LRCH1, PPP2R5B, APBB1, ATG4D, CLUH, KRTCAP3, H2BC8, RAB5IF, PGBD4, ZNF407, IL23A, RNF227, WDR62, STON1, PPP2R5D, F2R, PCM1, CHERP, HMBS, SLC25A44, HOXB7, ZNF41, SLC6A16, FCRL3, RTTN, PI16, ZNF790, CCNF, RANBP1, CYP2R1, ZNF260, RGL4, ZNF180, CD82, NASP, STPG1, OSBPL3, SNTA1, OTUD7B, C1QTNF3, ZNF568, DNAJB2, MFHAS1, OSGEPL1, NCDN, MCM2, PER3, NEK2, CKAP2, FBLN7, LMAN1, H3C10, TIGIT, PGBD1, ZNF587B, DLG3, ZNF831, HSF5, PATJ, PPP2R3A, ZNF75A, GADD45G, RNF215, GADD45B, SMC4, TOP1, LRBA, ABTB3, BBS4, ZNF653, CXCR3, CHPF, RIPOR2, ZNF707, PDE4D, PLK2, NLRC5, ITPRIPL1, TPRG1, ITPR3, TENM1, PIK3C2B, GPR171, TTC39B, CEACAM1, PPP1R3D, SGSM1, ZNF276, SERTAD1, SKI, PAK4, E4F1, TUBGCP4, MAP1LC3A, MREG, TRIP11, HEATR9, LSM14B, IFIT1, ACVR2B, TSPAN5, ANKRD46, PHLDA1, FTH1, S100PBP, KRIT1, KANSL3, ITIH4, TMEM191C, ST3GAL3, HCN2, TLE2, HLA-G, CHD8, OBSCN, ZNF619, CIAO3, NRDE2, ZNF778, DOCK9, NUP153, TMEM201, LAPTM4B, DDX3X, CCR7, CHMP7, TNFSF8, CEP152, GINS2, ZNF680, IPPK, H2BC18, ESS2, LSG1, MAST4, PRPF38B, TLE4, FHL2, UBE2S, AKNA, GYPC, CHEK1, AXIN1, TMEM186, EXO5, ANKRD6, TRIM52, DLG5, ZBED4, DAPK2, ZNF571, AP4B1, COG6, CHIC1, TNFAIP1, POP1, MYO1C, ADM5, IL1R1, KCNK12, RBM12B, GORAB, PTPN13, ZNF578, MSANTD4, SACK1D, DZIP3, KIF16B, TAGAP, ZCCHC18, KIAA0586, CD200R1, GPR18, CCDC7, EPHA4, LEMD3, ACTR5, TUBA4A, C2orf42, USP19, DHRS1, WEE1, ZFC3H1, SAXO4, ACTR3B, SH2D3A, ZNF224, NUP205, FLNB, GDPD1, LYPLAL1, RBM5, ZHX2, TUBE1, FBXL8, BPGM, GPSM1, LIG1, UBXN2B, MFAP3, TRMT13, HSPA1L, PHLPP2, VPS33B, TRIM32, ZBTB32, B3GLCT, NUF2, RBPJ, PPP2R1B, ABCC10, ZNF829, DCP1B, POLR3A, TNFRSF18, ALKBH8, SLC24A1, RBAK, PSD, L1TD1, ANKZF1, UTP20, GPATCH1, CAPS, FBLIM1, DMTF1, HAUS5, OBI1, SLC39A8, SLC7A6, AK1, DIPK1A, CDYL2, RAD9A, ZNF335, RALGAPB, ORC2, TFDP1, DYNLT2, PRR5, LSS, TVP23C, CIDEB, SDR42E1, GPLD1, CLDND1, ASIC3, UTP25, FHIP2B, ULBP2, RIMS3, PLIN2, GOT1, C11orf98, STXBP5, CCT6A, EPS8L2, RCAN3, KYAT1, MEAK7, ZNF513, NRG4, MYL11, CDKN3, IFFO1, NR1D1, GIMAP6, GINS4, ENC1, ADGRL1, CDCA7, ERFE, DDX59, FOXP1, DSTN, ENO3, SLF1, SP140L, TSEN54, TNNT3, ZNF678, IL18R1, BYSL, ZNF699, CRYBG1, PPP1R15A, G2E3, CORO2A, SIT1, FAM221A, AGL, RTL10, NOD1, LZTS3, KCNN4, CCDC61, CPOX, ABHD17B, MORN3, DUSP4, ZNF550, ANKS3, FAM229B, LIN52, LMBRD2, TUFT1, CFAP184, ERP27, SLC39A14, FBXO21, EFNA4, GOLGA7B, ZMAT3, JPT1, AMMECR1, ALKBH6, SOCS3, GPAM, KLHL11, SMYD4, PIGQ, VPS13B, BDP1, NUP160, H2AC25, GOPC, PCSK1N, HSF4, WRN, SLC67A2, UPP1, PAQR3, FZD3, NBL1, USP37, ZNF528, FANCA, NGRN, FIGNL1, MT1X, MAL, HERC5, GNA15, ZNF490, NUDT6, ZNF738, APBB3, ITGB1, SCFD2, TSPYL2, TGDS, LY9, POLR3E, IRF2BP2, CCDC142, HEXIM1, ACE, HPGD, DDIT3, ACAD8, LRP2BP, SEC14L2, FBF1, TCAF1, COL6A3, RAB15, ZNF71, NME6, H2BC9, PBX4, CENPE, KAT2B, PFN2, NCAPH, TMSB15B, RUNX1, RASA2, H1-3, ZNF141, ANK3, TUBB4B, GALNT11, SLC16A11, CEP290, PCNX4, MLF1, FAM120B, YES1, RACGAP1, KIF21B, ZNF416, HCRT, CPNE2, HPS4, CUL9, TAF5, USP6, CTC1, PCNX2, INTS9, HELB, NBPF20, WDR47, DHX36, CRYGS, SLC38A2, SOCS2, PTPN7, DISP2, DENND4C, PKNOX1, GIN1, RNF115, LZTS1, ZNF582, DYNC1H1, SLC25A30, GDAP1, OCLN, TFR2, PTTG1, ETV7, SENP3, BBS10, ZNF429, EIF3C, TTC22, ANXA1, ATP10A, ZNF875, ACTG1, ATP8B3, MYO6, MTERF1, TYW2, TMTC3, ZMYM1, HS3ST3B1, SRRT, ZNF626, NCALD, ZNF420, NUSAP1, NPIPA1, EPHB6, NCKAP1, SH3BP5L, LDOC1, CABP4, USP45, DCLRE1A, SLC41A1, CRIP2, ACTA2, RNF157, NIPAL3, GPR180, ISG15, ZNF91, POLR2J2, ZNF507, RGCC, BRCA2, ATAD2, CPAP, GALM, KCTD9, ATRX, COLEC12, TOPORS, ARHGAP33, CNIH2, RASGEF1A, CYP27B1, KIF21A, CACNB3, SPG7, IBA57, CEP97, H1-1, IDUA, ASH1L, ZNF683, UBE3D, SHQ1, ZNF230, NT5M, ZCWPW1, IL7R, CCR6, ABCG1, DCAF4L1, VILL, RBBP9, TSHZ1, ADAT2, ACADSB, HSP90B1, TC2N, PPP1R13B, REV3L, UGDH, SLC45A4, IFI6, CCDC102B, ST6GALNAC6, TUT1, ZNF354C, PSME4, VSTM4, H2AX, MLH3, SPIN3, DHX33, CDKN2B, PBK, DMGDH, LMO7, CNPY4, KIAA0319L, F5, TBKBP1, CCDC82, GATC, ACY3, EDRF1, USP40, ZNF620, PHIP, RNF43, EIF2AK1, SLC2A3, PBLD, PRDM2, TULP3, TMEM143, MAP3K10, SAXO6, SUCO, KRT7, BBS5, HEMK2, HARBI1, SACS, NSUN4, CHORDC1, GET4, UROD, RTKN2, PUS7L, FANCM, ZNF793, ALS2CL, RABEP1, TAMALIN, PRIMPOL, PYGM, FUT8, SSX2IP, FKBP11, BMERB1, NDOR1, IGIP, MVK, DCAF4, AMY2B, KLHL27, ZNF343, ZNF566, ABLIM1, CCND2, TTC4, PPP1R21, ORC5, STX1A, NPC1, ELP1, ZNF558, LETM2, ITM2A, GCNT4, MAF, PLEKHA1, MAP3K9, ZNF250, CENPL, UGCG, TAS2R14, ZNF850, EPN2, USP20, COL6A2, PRR22, CD40LG, ARHGEF5, ZNF85, JUN, ZNF417, AFDN, PIAS3, SLC4A5, MLLT3, ADAMTS6, DBT, MCL1, TTC12, TMEM131L, PRDM8, ZNF354B, ASPM, MED31, LRP12, IKZF2, FBXL17, ATP5MGL, ADD3, FAM169A, CRTAM, ARHGAP25, ZNF461, FBXO44, DDX11, KLHL3, RIF1, TIPARP, CBFA2T2, PLA2G2C, EEF1A2, ZBTB41, IL21R, RNF25, TRAF5, HARS2, ITGA3, GMNN, ANAPC2, ACSL6, MTBP, TRABD2A, SYCE1L, PTCD2, ZUP1, ZNF808, ZNF337, PLK3, SGTB, BRWD1, ZNF331, ZNFX1, CFAP418, INTS2, LMNB1, C12orf60, TTC33, RETSAT, PRRT3, SLA, TMEM184C, ZNF718, MT1F, ZNF525, CIT, H1-10, SMC2, MCC, EFR3A, MAP2K6, GPR174, PMS1, ANKHD1-EIF4EBP3, CSRNP2, GNAO1, SIDT1, CSTF2, GRAMD1B, CYB561, TMEM14B, GPR155, PEX7, MAP3K6, KLHL17, SRGAP1, DDX51, CD109, MITD1, MRPL38, POT1, CMC4, ORMDL3, AURKC, SPRY1, CUBN, VIM, MAPK8IP1, NOP9, MEN1, SPDL1, CHN1, RFESD, PCNT, ZNF584, TRIM16, INPP5E, LITAF, KCNA3, HSPH1, ZNF165, TMEM62, LIMA1, THNSL1, SDCBP2, CLDN15, AGBL3, HNRNPAB, SLC1A2, ZNF266, WBP2NL, SLC40A1, ADAT1, IKBKB, KHDC1, FGD3, C10orf88, HOMER1, MCF2L2, MTRR, TMEM67, CDHR3, LTA, GCN1, ZNF891, PIGV, KCNRG, HSPA1A, USP36, TTC9C, SLAMF1, PDE7A, DRC9, MPV17L, L2HGDH, GPHN, PCOLCE, NBPF15, RESF1, LPAR5, ZNF182, FANCB, TCP11L2, QSOX2, EZH2, KCNAB3, BARD1, IL11RA, SLC71A1, VPS13A, EDARADD, TXN, FAM222B, ZNF654, FYB1, APOLD1, MLLT11, FBXO31, ZNF441, KCTD13, SV2A, CEP70, DGKE, ZNF570, SNX25, MYO15A, FBXO38, USP13, ARHGAP11A, HERC1, ASB3, ARHGAP35, TMEM204, GZMK, TSLIG3B, INTS6, AGAP9, KAT6B, FBXL18, MRPS24, CCDC78, CPNE7, HIP1R, S100P, QTMAN, AMMECR1L, MGAT5, UTP14C, STAMBPL1, ZNF17, CD84, TRIM39, TUBD1, ANKRD16, ZNF45, C19orf73, CENPK, ABTB2, GLS, C1QTNF12, C1orf50, FLCN, ACTR3C, TRIM73, DGCR2, LAT, IFNG, ELMO3, WDR89, PHLDB3, COCH, MXRA7, ANAPC4, DPY19L4, CENPU, EVA1C, ATAT1, RALGPS1, LNX2, HMGB2, TMPRSS13, MYBL1, NCAPG2, DENND2D, NCBP1, BCL2L14, XPC, MAGEH1, DNAJA4, MON2, LSM11, PACRGL, KLC2, MDM2, CCDC141, NDUFAF7, AKT3, HABP4, ABCD2, ZNF101, B3GAT2, FITM2, SATB1, ZNF644, ITGA1, KNTC1, HHAT, PRUNE1, CYB5D2, KDM8, UQCC1, PITPNC1, ZNF506, CLIC5, THOC1, SLC16A1, RIPK1, NPAT, ZNF449, RAB39B, MAP3K5, INSL3, CKS2, NPIPB4, SLC25A17, AGGF1, AK5, ADAM19, CALR, PPM1N, TNFRSF4, TUBG1, RADX, APOBEC3F, WDR35, KPNA2, H2BC21, ZNF10, CTH, BCL9L, C1QTNF6, DEK, HMG20A, S100A10, FAM229A, MMUT, PABPC1L, LBH, APOA1, UBASH3A, PAAF1, ZNF543, VPS9D1, CDKN2A, OTULIN, ADCY4, BCL2L15, ZNF383, SNX13, ZNF37A, REXO2, LPIN2, KNOP1, ZNF841, ATAD5, ST8SIA1, FOXO1, OSBPL10, VAMP1, PDE6A, PXMP4, GGACT, ZNF43, PIM1, ADTRP, TTN, ZNF181, RAPGEFL1, WDHD1, TNRC6B, FLT3LG, NUDT4, ZNF540, SEMA4F, THEMIS, LMOD3, CLEC2B, UBALD1, NELL2, PSMB9, CARNS1, SLC35D1, SERPINB9, NDC80, CYP51A1, PLXNA3, CBX8, ZNF184, CES1, GRAP, PRMT7, SLC35F2, EXD2, BHLHE40, GDPD5, ARHGAP11B, WDCP, ZNF544, ZNF519, TPX2, AVIL, B3GALNT2, ASF1B, CHAF1B, DGKA, NCAPH2, FXYD7, ITGA6, MISFA, ANKRD28, BTLA, ZNF93, ERCC6L2, DET1, CYP3A5, ZNF155, PRDX1, ZFP64, GLB1L2, SFMBT1, GADD45A, FOCAD, NRIP3, CARF, HACE1, WNK1, DSCC1, FLYWCH1, DGKQ, PLAG1, MPHOSPH9, ZNF816, TOM1L2, SLC30A6, HES4, CCBE1, KRCC1, STAM, NOL9, SRCAP, FOXP3, CEP76, RHAG, MAN2A1, SPATA13, TENT5C, IFT38, RPS6KA5, ARL15, KCNJ14, SYTL2, EMP3, CBR3, AHCTF1, BOD1L1, ACP6, UPB1, SLC35D4, PLEKHH2, SZT2, EXOC6B, MRC2, ZNF324B, ZBTB49, KCTD11, KLF12, EDA, CENPM, MGST3, ESCO2, FRMD4B, TEX12, TMPO, CNNM4, PKD1, IFITM1, DUSP16, LCTL, SLC33A1, H2BC15, IRAK2, ZFAT, ATP1A3, ZNF436, BUB1, ALG14, CEP164, CROT, FBXO7, TTPAL, SLC35G1, PRDM1, TCEANC, TMEM86B, PNMA3, CEP131, TBC1D19, SAMD12, TMEM181, C11orf96, MYO1G, ZNF398, DND1, MT1G, BATF, CEP128, MEGF6, RBM26, BLK, DDX20, VIL1, CD274, FAAP24, ANO8, ZNF483, DNAH1, SLC29A3, POLH, TRIM66, ZC3HAV1, BBS2, DDX31, NOSIP, BBS9, CASTOR1, RYR1, PARG, ZNF280C, ERMARD, EEF2K, SAMD9, OXSM, FAM220A, PARD6B, AP1G1, MFGE8, PNMA5, TESPA1, DMTN, ANKRD36B, OTUD6B, LINS1, PLEKHF1, CNTD1, ANKAR, PTGER4, PLK4, ALOX5AP, PDP2, HDAC4, ZNF839, ZNF549, DBF4, CCDC102A, AP3M2, TMIGD2, FAM111B, CYTH3, TRIM68, MORC4, CXCR6, H4C3, SPNS3, HELZ2, BEX3, TMEM119, ZNF827, MYO19, C13orf46, RBX1, G3BP1, H2BC5, EFCAB7, ARRDC5, KDM4A, ANGPT2, LANCL1, SNRNP200, DUT, ZNF225, RPAP2, P2RX5, UBR5, ZFP82, POLN, GABARAPL2, DENND4A, WDR7, CENPW, SETD2, CHTF18, PCYOX1L, LDHA, NAT10, TRIM23, MPC2, SRSF8, ACAD11, BIRC3, KBTBD6, TRDMT1, MCAM, BRD8, MCM7, BORA, RNASEL, GIMAP5, GIMAP4, ZNF888, MAP9, CCDC180, PLPP6, KLRC4, SLCO4A1, H2AC20, CMTR2, TNFRSF13C, CEP135, PLEKHN1, HDGFL3, KLC4, MYH11, LRATD2, RNF207, PABPC1, MSI2, SDR42E2, DNAJC9, ZNF791, SLC4A8, KLHL25, SUN2, CEP250, PLCD1, PGM2L1, CCDC157, H2AC15, WDR27, USP46, ZFAND4, FYCO1, IFT80, CAMK2N1, TNF, METTL8, TP53BP1, GPN2, BRD1, ZBTB25, MXD3, CHD4, LRRC37A, DOCK10, TRIM46, ZNF419, ZC2HC1A, CHMP1B, AGER, CFAP20, ZNF345, PRORP, H1-2, MTRF1, GOLGA8A, MX2, STXBP4, SNURF, ZNF222, H2AC11, NR4A2, CCDC77, C1orf54, CORO1B, DOK2, RHBDL1, MT1E, NSD2, RNF19A, GPRASP1, MPZ, ANKMY1, NIBAN1, ATP8B2, CLSPN, PPP2R2B, CDK17, PEX3, CCDC14, USP18, CCT6B, HIVEP2, ATXN7L2, OTUD3, HOXB2, CEP43, TRPS1, FADS3, CARMIL2, NADK2, SMAD4, MANEA, IVNS1ABP, ZNF140, TFDP2, SPDYA, TAF5L, AMN1, TSTD2, CHI3L2, CORO7, MSMO1, GSPT1, CLCN3, SORL1, CHD1, MOV10, HSPD1, CALCOCO1, OPA3, NUP133, MTR, ZBTB11, SUMO4, KLHL26, OR4D9, ESR1, ERMP1, AKTIP, REM2, ZNF268, FCMR, ZNF527, MICAL3, CADM1, ZNF451, CITED2, ZCCHC8, GRAP2, OGA, ZC3H12D, ZNF792, UBE2T, RAPGEF6, MIGA1, BCAS3, L3MBTL1, C11orf71, RINT1, ATAD3B, TP53INP2, MAP2K4, MYH10, RHCE, RCCD1, SLC4A7, RBM14-RBM4, GALK2, VPS54, NOC3L, TRAK2, DHFR2, PLCL2, UBE2O, ALMS1, USP1, CDPF1, UBE2H, ABCB10, SESN3, TBC1D10A, IL6ST, TNFRSF9, GPR183, NUGGC, ZNF44, STK39, IRS2, NAALADL1, NSUN6, SH3PXD2A, ZNF517, MACROH2A2, UBOX5, ZNF649, ZNF880, FBXL16, ELL2, ZRANB3, PPME1, LRIG2, JADE1, KDM5A, COQ10A, NPIPB15, ELAPOR1, ZNF286A, DTX2, DDX47, SCAI, CERS4, MYCBP2, C9orf40, ZNF771, PLXDC1, ZNF624, TBC1D32, ST6GAL1, GTF3C1, ANKRD37, WDR36, SWT1, OMG, SLC51A, SBK1, PRC1, GRK5, HEATR5A, SIK1, MCM3, PLEKHG1, TRIM14, ELAPOR2, INTS4, ATP5IF1, VPS11, TNNC2, TUT4, WDR86, TBCEL, PEX12, ETAA1, MCM4, MACC1, SKIC2, SLC16A10, GPR68, CEP295, PIGL, MDK, SOX13, ECHDC2, PRDM15, SREBF1, PCNA, CFAP44, RANBP2, SIRPG, STOM, SLC2A1, EFL1, PLEKHA8, ZNF410, PAG1, TSPAN2, GATA3, MMD, BCLAF3, OASL, KNL1, HEATR1, POU6F1, SEMA4C, IL2RA, PDCD1, FABP5, TBCCD1, KDM6A, ERCC5, SHCBP1, MDN1, DMPK, ZFP36, SLC25A4, ZNF573, MVD, TSPAN18, ZNF80, PAN2, IPO13, ATP13A3, USP11, PDE1B, ZNF606, MTERF2, WWP1, GCLM, ZNF682, TAF1A, CENPF, HSPA8, WBP1, TFRC, RAC3, USP42, ZNF175, AMIGO2, PDZD4, FXR2, SIPA1, PASK, OR2A25, APPL2, STAT5A, ZDHHC13, PDE3B, FAM13A, RANBP10, SLAIN1, CCR4, ARSK, BACH2, ZNF324, MISO1, H1-4, CD28, ZNF724, NEMP2, CD226, APOBEC3D, AKAP5, TOX, STIMATE, NEMP1, MAP10, ZNF133, LTB, ZNF862, KLHL6, PARD6G, ZFYVE28, PITPNM2, ESR2, NFS1, DROSHA, TBC1D4, MLYCD, CAPN5, ENO2, LRRC37A3, LXN, ITGAV, GPHRA, TNRC6C, FCRL6, SHISAL2A, LRIG1, SLC7A5, PATL2, UCN, FAM217B, MMAA, ZNF765, SMIM8, HSD17B1, CMAS, ZNF510, FGFR1, H2BC11, ATP7A, KIF23, AGAP4, OTUD7A, AGPAT4, CORO6, IL4R, BPTF, IGFBP4, DCBLD1
Column: 41467_2021_21177_MOESM4_ESM.xlsx-2_w_After_2nd_Inf_vs_Baseline-Unnamed_1
Caption: the T-cell cluster showed an increased proportion of CD4+ helper and T-regulatory cells (Treg) **2**  Supplementary Data 2

Paper: PMC7870932 (part 1 of 3)
